Paper: PMC2731487
Source: Rummagene, which extracts columns of genes from supplementary tables. Genes are given as human symbols even where the study used another organism, and not in the table's order.

Column: v1.xml-Table_I-Gene
Genes (12): ANGPTL4, CCL25, CD36, CXCL12, FABP4, FGF7, GAPDH, IL2, IL7, LPL, PCK2, XDH
